Gene lists read by software from the paper's tables and supplementary files (Rummagene). Names were converted to human gene symbols, whatever the organism studied; row order is not kept.

Genes (1095): DHRS7, SNX5, EIF4A1, CDC34, TPM4, PERP, CRYAB, GRHL1, NASP, EFNA3, MMP2, ABHD12, CYB5R3, SRRM1, ATP5PD, UBALD2, PCYOX1, RPL32, RPS12, ARRDC4, PLEK2, RPS28, MRPL42, TMEM125, SULT2B1, NDUFB9, CNBP, CLCA2, GDI2, FAU, COX6C, PA2G4, AHCYL2, ATP6V1G1, CSAD, PABPC1, RPL7, SDC1, STAT3, MYL9, NSDHL, MPST, HMSD, ANP32B, RNF220, LY6G6C, EPN1, SLIRP, TCF25, UGP2, SQSTM1, ACO2, CMC2, HNRNPA1, SFN, PSMD7, ATP6V1F, GSTM2, MPC2, PPIA, DUOX2, SH3BP1, MAL2, HSD17B13, ECHDC2, HNRNPK, RBM8A, SPARC, MT-ND4L, UQCRH, ATP5PO, PRPF8, HECTD3, RPS14, ERCC1, RAPGEFL1, MCL1, GSTM3, ARHGDIA, ELOB, RPL30, EEF1G, ARF1, S100A14, TUFM, KRT17, KDELR1, RPL39, NIBAN2, POLR3GL, F11R, RPL3, PHB2, AQP5, NDUFS5, SLC1A5, ENSA, SCO1, TMA7, RPL5, WSB1, PFDN2, CST6, ALDOA, VIM, ACP6, CREG1, PRELID3B, CRISP3, UCHL3, CMBL, DDX17, RAN, COPS6, UQCRB, NDUFA7, AKR1C4, HSP90B1, PSMB5, COX7C, HADH, GSTA1, TXN2, S100A11, OSBPL9, CA12, BPNT1, MT-ND4, TMED7, EIF3M, NET1, KTN1, ECHS1, RPS18, SLC14A1, SSR4, LBH, BDH1, ESRRA, ATP6V0D1, PRDX1, COX5B, CHMP4B, TMBIM6, PCBP2, TMBIM4, UGDH, ATP6V0E1, RAB14, ATP5F1D, ITGB4, SNRPD3, SERPINB10, TUBA4A, NAP1L1, MTHFD1, RPS19, ZFP36, EIF4G1, SUCLG1, UGT1A1, MYL12B, GNAI3, PMPCA, NAA50, CAPZB, ACTB, RALY, RPL7A, SPRR3, SLC35B1, UBXN1, OCIAD2, ERP44, HSPA5, EMP2, EDF1, RPS27L, LYPD2, RPL13A, KRT78, MYH9, ACTN4, ANG, THAP4, B4GALT2, S100A8, TSTD1, PSMD3, CAPNS1, TSFM, BSG, ATP5PF, CHCHD7, CWC25, PSMD11, ENDOU, TAGLN2, RPL19, ZNF750, COX14, HNRNPA2B1, SERPINB5, CLINT1, RBX1, DCN, HDLBP, BCAP31, GABARAPL2, SQOR, COPE, NMRAL1, SELENOW, ETFB, HADHB, CKB, ARPC5L, EIF3L, PITX1, SLC25A39, NDUFB6, RPL4, PMVK, MGST1, RPS21, CHMP5, TPM3, UBE2D3, MDH2, SMIM20, BTF3L4, RGS5, DHRS4, JUP, POLR1D, SHMT2, RPLP1, PPARD, MT-ND3, MRPL28, NECTIN2, NUCB1, IL1R2, THRAP3, OXA1L, LDHA, ALAS1, CSDE1, TMEM147, NDUFS1, ESRP1, NDUFA10, MAOA, PPIF, DNM2, EHF, PSMD8, TMED5, NDUFB7, NDUFB2, COX8A, DAZAP2, POLR2I, CALCOCO2, KRT8, TST, KIF1C, POLR2F, SPTAN1, SNRNP70, CANX, IL36RN, ATP5MC1, RAB25, RBP2, CPT2, SHMT1, GNG5, RPL8, IER3, LMNA, RPL6, ATP6V0C, PSMB7, GAPDH, RPL14, MT-ND1, RAC1, TACSTD2, DAD1, GADD45A, CHMP2A, PGAM1, KRT5, MMADHC, CLIC1, HCFC1R1, HS3ST6, MNMIP1, CTNNB1, NDUFV2, TOM1, ATP5F1B, MT-ND2, JUN, NPEPPS, ATP5F1A, CLPTM1, RAB7A, HMG20B, SERBP1, RHBDL2, CHTOP, MAPK13, NOP53, TPMT, RAP1A, RPSA, ENTPD5, SDHC, NDUFV1, HSPB1, SARNP, ABHD11, CDC42SE1, S100A4, POLDIP2, TGM1, CYC1, SLC25A5, EIF6, PRSS53, TAF15, NME2, NME1, SH3BGRL3, COX7A2, EIF1, YWHAZ, ZC3H12A, RPS7, PPIB, FTL, COX4I1, RPL17, ETHE1, MICOS13, ADSL, RPL37, TMEM59, EPAS1, KCTD1, CLTC, GLO1, MORF4L2, HMGCS2, DDX5, MFGE8, HMGCL, ABHD14B, PNRC2, HSD17B2, TALDO1, FABP5, VDAC1, SPINK5, PSMA5, TECR, RABGGTB, BNIPL, ATP6V0B, LUM, P4HB, DDX3X, ACADS, ELOVL1, CMPK1, SSR2, EEF1B2, BZW1, SPINT2, CFL1, CALR, IRF6, RPS19BP1, ZNF575, EIF4B, SRSF1, ECH1, CTSA, OS9, PIP, RPS15A, ACTR2, NDUFS2, SULT1A1, STK25, SNU13, TUBB, CIAO2B, YPEL3, MRPL37, RPL21, ACSF2, MT-CO2, RPLP2, RPS2, TAX1BP3, EIF3C, NFE2L2, HSP90AA1, CGN, CAP1, OCIAD1, TRIM25, LGALS1, TSPO, CHCHD10, GPI, FBL, SOD2, NUCLEOLIN, TMSB10, SCP2, COX7B, PKP1, PPP2R1A, CD9, SLC26A3, ALPL, GOT2, LMAN2, GSR, CCT3, KLF4, RACK1, LAMP2, GSTM4, PRDX5, KRT15, RPS26, EEF2, SKP1, PEBP1, NDUFA1, LAMTOR2, STIP1, S100A12, PPP1CB, CYB5B, PDLIM2, WDR1, CYB5A, TMPRSS11A, ATF4, PRDX6, RPS3A, PFDN1, USP22, PPP4C, METRNL, ACADVL, WLS, NDUFA9, LAPTM4A, ATP5PB, MIF, TUBA1B, RNF167, COPS9, TUBA1C, NGEF, HNRNPC, SMG5, TPI1, DSC2, CD63, GPC1, TXNDC17, PLXNB2, NDUFS7, POMP, UBE2I, COX5A, ATP5MF, NONO, ATP5MG, BUD31, TLE5, PRELID1, S100A9, HSPA1A, CYCS, PKP3, ATP5MK, NDUFC2, RNF181, IDH3B, ATP1B3, FAM162A, CDC42, PHB1, DHRS1, LEPROT, EEF1D, RPS4X, ORMDL2, DGKA, ATOX1, YWHAG, AUP1, CERS2, TMEM259, GSPT1, TSPAN31, CRYZ, TMEM45B, GMDS, PRPF38B, SAT1, PTGES3, LIMK2, IK, SFPQ, ARPC3, CAPZA1, GRN, OAZ1, RPL37A, TMED9, CYSTM1, MT-CO3, RPL23, CD164, RTN4, SDR16C5, RPL10, RPL35, CA1, RNASEK, CDKN1A, GNS, PRR13, SELENBP1, RPS9, ERH, FH, ATP5ME, SLC39A1, MT-CYB, RPL23A, PSMC5, SLC9A2, GLRX, PLD3, GNAS, LDHB, PI3, GIPC1, EIF3G, SYNGR2, SERPINB4, SNRPG, FGFBP1, BCL2L13, RAB13, AQP3, MTCH1, TOMM22, PSMB6, ST6GALNAC2, RPN2, KRT14, ANXA1, MT-ND6, SQLE, COA3, TARS2, ERO1A, KPNB1, POLR2E, RPS5, IL36A, PDIA3, IVD, PSME3, RPL10A, ACOT11, PDAP1, PSENEN, HERPUD1, IVL, TKT, RPS4Y1, KRT12, SET, OARD1, BLVRB, MBD2, RPL38, GRB2, YBX3, PFDN5, CAT, CDK9, HDGF, CSNK2B, MAT2A, NDUFA12, DAP3, ANXA4, MTX1, HNRNPU, ANXA8, ETFDH, EGLN3, A2M, STAP2, PTPRF, MALL, POF1B, MDH1, KLF5, PGM1, ECHDC1, CNFN, TOB1, ALDH1A1, CCT4, TRABD, SF3A3, S100A2, COL3A1, RPL26, FAM234A, SF3B4, ATP1A1, ACAT1, EIF3K, ACLY, MYCBP, SNX3, FOSL2, NDUFA6, ACADSB, NDUFA11, RPS15, NECTIN4, ZNF266, RNPEPL1, TMSB4X, MT-ND5, NEDD8, PNKD, PDIA6, SUMO2, CALML5, ACTG1, NDUFAB1, PKM, EIF3H, CD99, HNRNPAB, LUC7L3, MACF1, COPA, GJA1, TUBA1A, CLTB, NACA, RPL29, RPL31, CHD4, DNAJA3, ARF6, BTF3, DDX39B, YWHAQ, PSMB2, KRT19, SSRP1, SNN, UBE2N, EIF3E, RPL35A, CTDSP2, SLC61A1, NDFIP1, PPDPF, SLC25A1, PSMB3, DSTN, PYGL, ACAA2, PSAP, NHERF1, CCT6A, ADH6, NT5E, EPS8L2, PTMS, HNRNPA3, RPL15, EZR, HOXC6, TMT1A, CLDN4, RPS27, EIF4H, IL36G, MRFAP1, QSOX1, SNRNP25, EIF2S3, RAB1A, RARG, ARPC2, RPS23, MRPS35, AHCY, EML2, TUBB4B, YBX1, CLTA, PFN1, SDHB, RRBP1, PDHA1, UBE2Q1, MT-ATP6, PSMA7, DUOXA2, SUMO1, COX17, KRT16, RPL18A, PIN1, PRMT1, RPS24, EIF5A, COX7A2L, IGFBP5, ACADM, ADAM15, OGDH, PTBP1, COPZ1, KRT6B, CYP26A1, COL1A1, CLUH, DSP, MGP, PAPSS2, SDHA, LAMP1, YWHAB, SCPEP1, MPZL2, PALMD, SDHD, MYL6, BCKDHA, MT-ATP8, TRIM28, ST13, RPL36, PAX9, HDAC1, AHNAK, CTNNA1, PEX19, COQ9, SRSF11, STRAP, GLMP, ECM1, GSTP1, MMUT, IL1RN, APH1A, PNP, TGM3, FTH1, RAB10, ABCD3, RAB2A, MRPL52, GPX3, CS, EIF3I, S100A10, LGALS3, TMED10, RPS29, PCBP1, PSMD4, DYNLL2, TPT1, UQCRC2, MACROH2A1, ANXA2, UBC, TMPRSS11D, PLP2, RPL24, IMPA2, CSNK1A1, SUOX, ATP6V1E1, CD81, SIRT2, HSPA9, BNIP3, FKBP2, GJB2, AKAP1, B2M, HSPD1, TWF1, IDI1, IARS2, HMOX2, GET3, ROMO1, SLC25A3, RPS11, DUSP14, RPS17, BNIP3L, FAABTP, UQCR10, FABP4, EIF4A2, POLR2L, FOS, NAPA, CSTB, TPRG1L, EFCAB14, RPS20, SHC1, CTSB, SLC25A11, RAB8A, ADH5, SLC38A2, NDUFB10, H3-3A, TP63, NDRG1, EIF1AX, RPL36A, RPS8, YWHAE, IST1, LSM7, DNAJB1, H1-0, RPL27, RPS16, TMED2, HMGA1, NAXE, CNP, MATK, RPL34, DECR1, ERGIC3, ATPAF1, BANF1, DNAJA2, ITM2B, H2AJ, RPL12, TXNIP, PAQR6, HMGB1, TUBB2B, GSN, NPM1, LMO4, S100A16, SPTSSB, RPL13, PRSS27, NDE1, CXCL14, NUTF2, C1QBP, RPL28, FXYD3, RHOA, ARPC1A, FMO5, EIF3D, RBM39, JAK1, NIPAL2, LAD1, HSPA8, RAB24, SNRPD2, GABARAP, SNRPB, TMEM256, TNFRSF1A, XBP1, A2ML1, RAB5B, COX6A1, ZNF385A, IDH1, KRTCAP2, TMEM79, LAMTOR5, RPLP0, HNRNPL, MINK1, UQCRFS1, CCT7, ATP5F1E, RPS25, ACOT2, MRPS23, ATP5IF1, NPC2, ETFA, MGST3, ZBTB7B, TMBIM1, FUS, LGALS4, RSL1D1, PDCD5, UBAP2L, PRKAR1A, RAB5C, WIPI2, KDELR2, DNASE2, CD74, H2AZ1, PAWR, MRPL24, KARS1, PPP1R14B, SAMM50, RNF11, CCT8, RPS10, PIM1, AMFR, HIGD2A, HMGN1, SH3GL1, RAB11A, UQCR11, CTTN, TRAM1, ATP5MJ, HNRNPUL1, ZNF207, PARK7, SUCLG2, EMP1, SPAG7, UFC1, VDAC2, UBL5, CNN3, CAST, ATP6V1B1, DCTN2, MRPL12, RPL9, FKBP1A, U2AF2, BRD7, STAT6, ILF2, ATP5MC3, SRRM2, UQCRC1, TRA2B, CST3, M6PR, SRSF3, RPS27A, AK2, NDUFB3, SSR1, RPS13, DAZAP1, CTSL, AKR1A1, PPL, KRT80, AGPAT2, RPS3, GSTM1, DPM1, CEPT1, HSPE1, VCP, DYNLL1, TXN, UBB, PSMG4, NSMCE1, PRDX2, PPP2CA, CHP1, ANAPC11, CNPY2, FKBP4, DSG3, GAL3ST2, MKNK2, HNRNPH1, RPL27A, PTP4A2, ACTR3, UQCRQ, PGK1, RNPS1, ZMAT2, PSMB1, GPSM2, MT-CO1, PHGDH, UBAC1, ATP5F1C, UBA52, TTLL12, HINT1, PAFAH1B1, NCSTN, MRPL9, DLST, FUBP1, SERINC2, DBI, ESRP2, SAFB, TRAPPC1, TXNRD1, ZNF185, NADK, JUNB, PTGR1, ATP5MC2, SREBF2, PRKCSH, EIF4G2, WDR83OS, KRT75, TXNDC5, PTMA, COX6B1, RCC2, PPP1R7, AP2S1, MEA1, GNB2, DAPL1, GPS2, RPL18, RABAC1, HSBP1, BLOC1S1, MLF2, NDUFA8, EIF2S2, TRIM29, NDUFA3, SORT1, NDUFA13, CCT2, TMCO1, SRSF2, RPL11, SMDT1, EEF1A1, LYPD3, NIPSNAP2, MAGOH, FKBP8, VPS25, SLC16A1, RPS6, PSMB4, EMC10, PAIP2, TBCB
Column: 41598_2018_37397_MOESM10_ESM.xlsx-AUTOREGRESSIVE_D0_VS_D3__TRANS-Gene_Name
Caption: Dataset S4-(3)

Genes (743): RPL28, UBE2D3, MRPL9, RPL23A, CISD1, UBALD2, ZNF575, RPL39, FAM162A, VPS25, GLRX, EDF1, RPL12, CST6, PTMA, CD82, WDR1, NAPA, RPL35, PHB1, AHCY, TSTD1, FGFBP1, MT-ND1, ATP5PB, NDUFAB1, UBA1, MNMIP1, GNAS, RPL3, EPHA1, TXN2, SSR4, NEDD8, EEF1D, SULT2B1, TXNIP, KRT5, MBD2, DSTN, TMA7, GRN, HMGA1, MRPL28, CIAO2B, SLC25A39, IST1, DUOXA2, POMP, EIF3L, ARPC3, RPL36, RPS15A, CALR, GJB2, RPS23, COX4I1, MT-ND4, BPNT1, MT-ND3, IGFBP5, ENDOU, YWHAG, NSMCE1, MCL1, GJA1, HADH, GPX3, RPS4X, KRT17, RPL4, ACO2, RPL13, SELENOW, TALDO1, KDELR2, ACADVL, HSP90B1, NDUFV2, MANF, RPL29, CALCOCO2, TXNDC5, NME2, RPL36A, EIF4G2, MRPL37, EIF3E, RPLP0, MYL9, UBAC1, SLC14A1, LY6G6C, PFDN1, LAMP1, TGM1, TGM3, TMEM147, RNPEPL1, TUFM, KLF4, NDUFS7, AK2, PGM1, PFDN5, PARK7, KRT8, RPS27A, PPP1CB, MT-CYB, TAX1BP3, SPARC, CAP1, CD63, MMP2, CSNK2B, LAPTM4A, RPS20, PRDX6, MRPL55, SQSTM1, IDI1, DHRS7, FTH1, HNRNPA3, EIF4G1, RPL31, COL1A1, RPL18A, CD9, PTGR1, RPS28, DAPL1, CALML5, PPIF, HSPB1, LYPD2, ACTN4, RPL34, COX6C, PERP, RPS24, COX7C, SELENBP1, SLIRP, DHRS4, HSPE1, SRSF11, TMBIM6, PAIP2, DAD1, COX14, RPL8, PI3, MT-ATP6, SPRR3, ECM1, PSMD4, UQCRH, PLP2, SDHB, RPL23, RPS10, TMSB4X, ACADSB, AUP1, CSTB, KRT15, RPS21, RPS26, CAPZA1, DERL2, SQOR, PPIB, GNB2, EIF3M, UBB, WDR83OS, KARS1, OAZ1, ENSA, HSP90AA1, MIF, SERBP1, FKBP2, PSMD8, HNRNPH1, ZBTB7B, PKM, RPS25, HINT1, HNRNPA1, SDHA, PRDX5, HMOX2, EEF1G, UGT1A1, TUBB, TMEM59, UBL5, CLDN4, ILF2, COX5B, NUCLEOLIN, RPL27A, ATP1B3, ERGIC3, MDH2, ETHE1, GOT2, PPP1R7, COX6B1, RPS15, MT-ND4L, TACSTD2, DAZAP2, PSMB4, PTMS, FABP4, NUCB1, CTSB, HNRNPA2B1, PDIA3, DNM2, SERINC2, C1QBP, MALL, SERPINB10, SULT1A1, RPL18, MAOA, EIF5A, IDH1, HMGCL, SIRT6, ATP5PO, ZNF266, VCP, OGDH, EZR, ATP6V0C, MRFAP1, RPS4Y1, BCKDHA, UQCR10, ST6GALNAC2, AQP5, RNF220, H3-3A, NDUFS2, CTTN, PSMA7, EIF3K, SYNGR2, PHB2, NDUFA8, TMBIM1, COX7A2, BDH1, GSTA1, UPP1, NDUFB9, MGST3, IARS2, BLVRB, GPI, UQCRC2, NDUFA7, YWHAQ, RPS9, SNRPB, LYPD3, PAQR6, ALPL, PEX19, PAX9, PPIH, PDLIM2, COX7B, KDELR1, MT-ND5, PRR13, SPINT2, PLIN3, SH3GL1, NPM1, NDUFV1, EIF3H, IDH3B, RPS8, SAMM50, CAPNS1, RPL11, ANXA2, MORF4L2, BANF1, TPM4, TLE5, SUCLG1, S100A4, COPS9, LGALS4, EIF4A2, NONO, TXN, NFE2L2, NT5C, LGALS3, ABHD11, HMSD, S100A2, RNASEK, SERPINB4, RNF11, H1-0, AHCYL2, COX5A, YWHAE, EIF4A1, EIF1, FKBP1A, ACAA2, GSTM3, ATP5F1D, FAU, NOP53, HSD17B2, CD81, LMO4, UBA52, PRMT1, ACTG1, MTX1, ETFA, SRSF2, CHMP2A, SUOX, CLIC1, ACTB, MRPL2, CMPK1, RAB11A, ROMO1, CMBL, TPMT, CDC34, SLC25A11, FKBP8, MT-ND6, LGALS1, GAPDH, FABP5, PPIA, RPL13A, HSPA1A, ATF4, A2ML1, CWC25, KRT14, CERS2, IVL, KRT16, UCHL3, GABARAP, BNIPL, RPS2, NDUFS5, SMDT1, RBM8A, GDI2, UBAP2L, MGST1, CYSTM1, NDUFA13, AK1, HNRNPAB, PCBP1, PKP1, DBI, PPP1R14B, KRT19, BCAP31, GSTM4, RPL15, SLC25A3, PFDN2, LMAN2, OS9, CCT7, CANX, SNRNP25, RPS19, KRT6B, CD74, RPL37A, TRIM29, HMGCS2, RPS12, EIF4B, RPS27, MLF2, ATP6V0D1, YBX1, UQCR11, IL1R2, S100A8, F11R, SLURP1, AQP3, B2M, HNRNPK, RPL10, PFN1, ATP5IF1, ARPC5L, EEF1B2, DYNLL1, RPL26, NDUFA10, TUBA4A, EIF3I, PSMB1, ATP5F1A, NDUFA12, TPRG1L, SUMO1, COPE, DSG3, S100A10, TUBA1C, SAT1, GSR, NDUFS8, SNRPG, TMEM79, NDUFB7, AKR1A1, UQCRC1, PIN1, SKP1, PA2G4, A2M, ITM2B, ALDOA, NIBAN2, RPS16, ATP5F1B, RPL27, SDC1, ARPC1A, RPS13, COX8A, SLC16A1, RPL30, PCBP2, EMP2, IL1RN, YIPF3, ECHDC1, RPL19, NDUFB10, COX7A2L, PSMA5, RPL38, CYP26A1, ELOVL1, CA1, TUBA1A, RPL10A, HDGF, NDUFA9, CAT, LMNA, ETFB, FTL, RAB25, TMSB10, ATP6V0E1, RPS3A, PITX1, SUMO2, RPS14, PAM16, HDAC1, CDC42SE1, MRPL12, MICOS13, RPL6, HSPD1, CLCA2, EIF2S3, ACADS, GNG5, MFGE8, ATP5MJ, ZNF185, CXCL14, ATP5MC2, ARF6, PDLIM1, POLR2L, NIPAL2, COX17, RPL5, GSTP1, PSMB7, CSDE1, PSAP, CYC1, PFDN6, CREG1, RPL7A, PRDX1, TMEM40, SH3BGRL3, RPL35A, RPL9, MT-ND2, PSMB3, EIF3D, UQCRQ, MYH9, MT-ATP8, RPL32, JUP, PNP, NMRAL1, ATP5MC3, PKP3, PSENEN, NAXE, SSR2, KRT75, TMED9, ATP5MF, S100A12, POLDIP2, BTF3, TST, DECR1, VDAC1, CST3, ETFDH, RPL14, CNFN, FBL, FAM234A, SLC29A1, UBC, RABAC1, RPL17, CTSA, PSMB2, BNIP3L, CYCS, EIF3G, AKR1C4, UFC1, ACOT2, S100A16, NHERF1, RPS6, EIF6, AP2S1, EEF2, CRYZ, ADAM15, HSPA8, EPAS1, H2AJ, RPS3, LSM6, TSPO, CS, IL36A, RPL21, PPDPF, LAD1, CHCHD10, MYL6, RPS17, RPL24, TPM3, NT5E, STAT6, HSPA9, MT1E, BSG, ATP5MG, CTNNA1, CHMP4B, TUBA1B, ANXA1, LAMTOR2, CLTB, TUBB4B, ALDH1A1, VDAC2, PSMC5, ATP5MK, PIP, KRT12, RPSA, ELOB, HSBP1, PLD3, IMPA2, PRDX3, SSRP1, RHOA, JUNB, PRKAR1A, ECH1, TUBB2B, COQ9, HDLBP, RACK1, RPLP1, CYB5R3, DUOX2, PSMB6, COA3, TAGLN2, RBM39, RPS7, TXNRD1, SRSF1, ANXA8, LDHA, ATP5F1C, PABPC1, CLUH, VIM, PEBP1, MPST, TMEM256, S100A14, ATP5ME, UQCRFS1, P4HB, IL36RN, AGPAT2, JUN, PPP2CA, SFN, ABHD12, EEF1A1, TECR, NDUFA6, CA12, TPI1, ATP5F1E, SLC26A3, RPS5, S100A9, SLC25A1, ADH6, S100A11, MT-CO3, SPINK5, FKBP4, ARHGDIA, ATP5PF, BCL2L13, PRDX2, CKB, MCRIP2, PDAP1, FAM32A, TMT1A, HSD17B13, QSOX1, ARF1, YBX3, RPL37, RAPGEFL1, PDHB, TOMM7, TTLL12, HNRNPL, ARPC2, TPT1, HSPA5, TARS2, NACA, UBXN1, MPZL2, RAC1, ANAPC11, RPL7, DDX5, MT-CO2, DSP, MAPK13, SNRPD3, EGLN3, DCTN2, RPS18, ATP1A1, ADH5, COX6A1, EIF4H, NDUFB3, MDH1, KRT78, NUTF2, IGLL1, ACSF2, ATP5PD, PMVK, PDIA6, RPLP2, PPP2R1A, IER3, NDUFA11, NECTIN4, CCT3, CFL1, DSC2, RPS11, RBP2, ATP5MC1, SNRPD2, HADHB, KRTCAP2, ACAT1, ECHS1, ENTPD5, GLO1, ATP6V0B, NET1, ATP6V1E1, ACOT11, PRELID1, UQCRB, UBE2Q1, SDHC, FXYD3, NDUFA3, BLOC1S1, RPS29, ATOX1, NDRG1
Column: 41598_2018_37397_MOESM10_ESM.xlsx-AR_D0_VS_D7_W_B29__TRANS-Gene_Name
Caption: Dataset S4-(3)

Genes (364): UQCRB, MT-ND3, CKB, RPL5, RPL18A, PCBP2, TPM4, TST, RPS5, SFN, PYGO1, S100A11, EEF2, BDH1, RPS18, RPL37, RPS12, MGST3, RPL15, RAB11A, UGT1A1, EIF3K, H3-3A, JUP, DSC2, SELENOW, PPIB, TUBA1A, UQCRC1, TMEM79, EIF5A, YWHAE, GPI, ST6GALNAC2, ALDH1A1, RPS15, RPS10, ATP5MG, B2M, KRT5, PITX1, ECHS1, ANXA2, AKR1A1, YBX1, COX5B, KRT15, COX6B1, ATP5F1C, PRDX1, FXYD3, CLCA2, NDUFS2, HDGF, ALDOA, TGM3, SPINK5, LY6G6C, FKBP4, PLEKHH2, OAZ1, MT-CO1, ATP1A1, BNIP3L, RPL10, CMBL, TPMT, UBB, PLP2, RPL38, RPS16, TXN2, PFDN5, RPL8, ENDOU, RPL37A, RPS29, ACTB, ACTG1, LYPD1, MT-ND4L, PAQR6, P4HB, RPL24, MT-CYB, CD9, RPS23, ITM2B, UBA52, RPL28, MT-ND5, FTH1, TUFM, HNRNPA1, RPLP1, SSR2, PFN1, AK2, AHCYL2, NDUFA10, AGPAT2, SUCLG1, NHERF1, RPS27A, COX7A2, TPT1, RPS14, S100A9, ANXA1, SQOR, ARPC2, UNC13B, ARF1, RPL12, A2ML1, ECM1, HSP90B1, TAX1BP3, KRT6B, S100A12, FABP5, ACADS, HNRNPH1, UQCRC2, RPL3, EEF1B2, NME2, RPS3, ANXA8, CSTB, RUNDC1, RPL35A, SERBP1, COX6C, CAPNS1, MYL9, ATP5MF, AHCY, ATP5PD, RPL32, HSPE1, UQCR10, BLVRB, EIF1, PMVK, RPL7, COX4I1, DSG3, ACAT1, LDHA, RPS28, KRT8, LMNA, PERP, CA1, MT-ND2, SLC16A1, RPL19, GJA1, PPIA, TMA7, COX14, RPL6, FTL, ACOT11, ATP6V0C, TUBA1C, SELENBP1, RPL10A, FBLN2, RPL26, BNIPL, ATP5IF1, ACSF2, PTMA, SPRR3, PSMB4, SLC25A3, COX5A, SPINT2, ENSA, RPSA, GLRX, MT-ND4, MFGE8, PKP1, MT-ATP8, RPL13, PRDX6, RPL4, RPS4X, RPL21, RPL30, DAPL1, SNRPG, ATP5F1A, ATP5F1D, UQCRFS1, LYPD3, EEF1A1, RAB25, ATP5PF, PHB2, HNRNPA2B1, KRT78, ZNF266, ZFYVE26, TXNIP, MGST1, TMSB4X, RAC1, DYNLL1, RPS9, MT-ATP6, RPL36A, RPS6, HMGCS2, RPS19, RPS17, RPL31, TMT1A, KRT14, EIF4B, RPL39, RPL27A, TAGLN2, RPS11, CLTB, QSOX1, ATP1B3, HMSD, KRT16, KRT17, RPL11, CHCHD10, HSPA5, RPLP2, RPL7A, COX7C, S100A8, TPI1, COX6A1, HSP90AA1, RPL29, DSTN, ACTN4, EIF6, RPS21, PRDX5, MYL6, PRDX2, PLEKHG1, ACAA2, PAX9, TUBA4A, SOCS7, GSR, GSTA1, FAM162A, CFL1, AKR1C4, CCT3, HSPB1, TMBIM6, CYC1, RPL36, ATP5MC2, NDUFB3, CALR, S100A4, RPS3A, ZBTB7B, RPLP0, RPS27, IVL, LRFN3, CLDN4, RACK1, AQP5, NDUFS5, CA12, CD74, RPS15A, IDH1, MT-CO2, LMO4, BSG, SULT1A1, HSD17B13, ATF4, CYCS, AQP3, EIF3E, NDUFA3, RPS25, EIF4A1, ATP5F1E, RPL13A, UQCRH, TUBB4B, HMGCL, ANKRD44, HSPA8, CWC25, RPS7, RPL27, ATP5PB, BTF3, RPL14, FAU, RPS8, MCL1, RPL9, PI3, MT-ND6, TACSTD2, RPS2, RPL34, HSPA1A, A2M, IL36A, TUBA1B, EEF1G, RPS20, SSR4, HSPA9, RPL23A, TMSB10, UBC, RPL35, PNP, HADH, ATP5MC3, RPL17, ETFDH, RPS24, CAP1, MDH2, TGM1, DSP, RPL23, VDAC1, SPTBN4, COX7B, SDHB, ETFB, ATP5F1B, ETHE1, MT-ND1, GJB2, SDHC, RPL18, SERPINB4, MT-CO3, RPS26, S100A10, KARS1, RPS13, NACA, TRIM52, S100A2, RHOA, PABPC1, GAPDH
Column: 41598_2018_37397_MOESM10_ESM.xlsx-AR_D0_VS_D7_WO_B29__TRANS-Gene_Name
Caption: Dataset S4-(3)

Genes (1337): AKAP1, RPSA, RPL26, TMSB10, SDC1, YIPF3, SARNP, MATK, RAB5C, RER1, CHMP2A, RPS26, RPS16, CBR4, RPF1, DNAJC8, RPL7L1, BAG1, RPS9, GOT2, STAT6, CDKN1A, CAT, TRIM29, WDR83OS, PKM, NDUFC2, PRR13, PTP4A2, UBC, TMEM45B, TMED2, UBAC1, HSD17B13, IMPA2, EMP2, ENDOU, PAM16, ZYX, DNAJB1, COX17, PSMA6, TMA7, CCT7, KRT16, SAT1, RAP1A, NDUFV1, ETFB, RPL7A, DBI, CYFIP1, UBA1, GDI2, SLC25A3, PITX1, NGEF, PRDX5, RPL6, SERPINB4, MT-ND4L, PPP1CB, COX8A, OGDH, NDUFS5, RPL29, TMEM14C, PDLIM2, UGP2, TPM3, S100A16, UQCRQ, ATP5F1A, ACAA2, A2ML1, COX5A, RPS27, BCL2L13, CSNK2B, NDUFA7, LAPTM4A, ATOX1, FTH1, WAC, RAB18, SH3D19, TOMM6, AKR1C4, SLURP1, PGD, THRA, RPL18, TMBIM1, VAMP8, PSMD3, SNN, PGAM1, MT-ND1, EIF2S2, EIF3L, ZNF207, RPS8, UGT1A1, PA2G4, SDHA, CKB, MTHFD1, B4GALT2, TMED7, DHRS4, SNRPE, RPL8, PPIA, GNAS, SPARC, RALY, KRT14, UQCRC2, CNOT1, NDRG1, EIF3H, NDUFA8, PAPSS2, RPS27L, TGM3, TMT1A, FAU, PSMB5, ATP5MK, TGM1, HMGCS2, CDC42, CAPZB, UBE2Q1, RNASE4, TKT, NDUFB8, EIF3G, SPTSSB, RPL37A, SMDT1, PDZD9, KRT80, KRT15, ERCC1, RNF181, ZNF575, MANF, CNN2, MT-ND2, TWF1, OXA1L, MFGE8, RPL34, IDH3B, NDUFB4, ATP6V1E1, EIF3K, TPM4, UPP1, SDF4, PSMC5, MAPK6, RPS3, RPL11, GSTP1, GAPDH, PDIA3, FBL, ATP6V0C, GNS, TMEM70, SRSF5, CERS2, CHP1, SF3A3, RWDD1, CMC2, SBDS, TRIM28, PEBP1, PRDX3, TMED9, NONO, ACTR2, SOD1, EIF6, RNF11, A2M, RPL4, HOMER2, NT5C, COX5B, NADK, NDUFS7, SSR1, EEF1A1, AMFR, SLC25A11, MMADHC, OSBPL9, SRRT, NDUFV2, FUCA1, SERINC2, FABP4, OS9, ELOVL1, YWHAQ, CC2D1B, CHMP5, PSMD13, ECM1, TOB1, BDH1, PTMA, CLDN4, TRAM1, PPL, AK1, SLC25A5, CENPV, RPL28, STAT3, DNAJA1, EIF4A2, DHRS11, RBM8A, CLINT1, PCYOX1, HSP90AB1, CLDN1, HS3ST6, TOMM7, CCDC80, SMIM20, MYLIP, SCAMP3, MYL9, YWHAH, NDE1, POLR2E, RPN1, ATP6V1G1, NDUFA1, CLUH, HSD17B4, H3-3A, PTGES3, TMPRSS11D, GET3, DDRGK1, IL1R2, IST1, SQOR, ECHDC1, UBXN1, TMEM97, ANXA2, ZNF385A, RPL17, SERPINB5, LYPD2, RAD23B, RAPGEFL1, PSMB3, POLR2J, NUCKS1, PABPC4, PLEK2, NDUFA6, NDUFA12, PSMG1, SUCLG1, DSTN, NDUFS3, CA1, CTNNB1, UBA52, CIAO2B, RBM39, GPI, PRKCSH, SACK1C, RPLP0, ME1, RPL13, SRSF2, LAMTOR1, RPS21, MPZL2, TST, RAB13, TPMT, GSR, CSTB, SULT2B1, EGLN3, SCP2, MRPS35, ANP32B, KRTCAP2, SLC61A1, NCSTN, RPLP2, TRA2B, AGPAT2, MNMIP1, HDLBP, SNRNP25, ZBTB7B, MT-ND6, SUOX, MAP2K1, NAPA, SSU72, KDELR2, HSPD1, VCP, SELENBP1, GLO1, CYP2C18, POLR2L, CD99, DDX5, PFN1, SFN, NDUFB7, TAF15, ATP6V1F, NHERF1, SAR1B, KRT23, NPM1, HMGN1, NDUFA9, PHB2, RAB5B, TOMM22, TMCO1, SOD2, BZW2, PALMD, STOML2, S100A12, TMSB4X, CPT2, MACF1, SFT2D2, ACAA1, C1QBP, PRKAR1A, MDH2, RPL32, ACTB, ELOB, GRN, TUBA4A, HNRNPA1, RPS14, EIF4B, ST13, SLC38A2, EMP1, BNIP3L, ESRP1, CNP, PRMT1, NDUFA13, TALDO1, PDLIM1, GJB2, TXN2, KRT8, NDUFB9, CRISP3, EIF5A, PAQR6, CDK4, NECTIN1, MINK1, ATP6V0E1, NBR1, SUMO2, PNKD, MAT2A, RAC1, ANXA7, CD74, MRPS26, SREBF2, RPL24, MRPL10, RAB24, SLC25A1, ERBB3, SSR2, PAX9, NECTIN4, UBE2D2, POLD4, SLC9A3, PERP, SEC61B, EIF2A, XBP1, NDUFS1, NDUFA2, RAB1A, SFPQ, TMPRSS11A, DDX39B, PEX19, EDF1, CAPRIN1, ATP5IF1, ALPL, ATP6V1B1, SNX3, CHCHD10, PMVK, ATP1B3, METRNL, ATP5MF, DDX17, SLC35D2, ANXA1, ANAPC11, NME2, DYNLT3, CWH43, CDC34, DYNLL2, SORT1, DUOXA2, LAD1, S100A11, LAMP2, LUC7L3, MCL1, COA3, OTUB1, YBX3, CMBL, IL1RN, DYNLL1, NPTN, ARF1, EIF3M, ST6GALNAC2, TRAPPC1, CCT8, CMPK1, FIS1, PDCD5, RPL31, MPST, GNAI3, ZFP36L1, TAGLN2, CST6, WDR1, PIN1, FUBP1, RRAGA, EEF1G, TMED10, COPE, PPP1R14B, AMZ2, CLTC, MAP2K3, UBALD2, S100A14, BTF3, BCKDHB, EMC3, CYC1, LDHA, TRIM25, SPINT2, HADHA, COPZ1, ETHE1, FOSL2, PSMB7, OAZ1, HSD17B2, HERPUD1, PLIN2, PRPF8, SARAF, ACO2, MRPL51, KRT19, COX7B, CAP1, CD63, PDK3, TMEM40, ATP5ME, DECR1, PIGC, TUBA1B, EPAS1, SLC1A5, FAM234A, SNU13, JUP, WIPI2, NME4, IL20RB, COX6A1, S100A9, CNN3, ATP5F1D, GABARAPL2, DNASE2, MAL2, MAGOH, FKBP4, HSPA9, CD81, CTNNA1, SPAG7, MT-CO2, SOX2, HADH, KCTD1, MRPL37, PSMA1, BTG1, GSTA1, BNIP3, NDUFAB1, CINP, TMEM208, HDGF, ZRANB2, RPL35A, GSTA2, S100A8, USF2, RAB14, KIF1C, MICOS13, HNRNPUL1, U2AF1, DSG3, ACTG1, AUP1, PSMG4, NUCB1, DAZAP1, SRSF3, ACOT2, ARPC3, APRT, RAB25, VPS35, VDAC2, BZW1, TMBIM4, BTF3L4, ABCF1, FGFBP1, RAN, COX7A2, NACA, RACK1, CARHSP1, DHRS1, RPS4X, ARPC5L, NDUFA11, CALCOCO2, RAB11A, TOMM40, PFDN5, EIF4G2, ALDH1A1, ZDHHC4, SAFB2, ATP5F1C, IK, VKORC1, EIF4A1, ACADVL, DNASE1L3, COX6C, POLR2I, UBE2F, ZNF185, GNB1, ATP5PB, ESRRA, SHMT2, EEF2, COL1A1, ARPC2, EZR, PRPF38B, DHRS7, EPHA1, APEH, AKR1A1, SLC39A1, ECHDC2, HNRNPU, ATP5MC1, WDR55, ABHD14B, JUN, POLR1D, DRAP1, MIF, VIM, PAFAH1B1, ATF4, RAB2A, TUBG1, COX7C, KLF4, ATP5MJ, HSP90AA1, KARS1, ARHGDIA, GLUL, NDUFA3, CCT4, SERBP1, PDIA4, HMG20B, CXCL14, CCT6A, CYP26A1, ACTN4, PSME1, LYPD5, UTP6, CLIC1, CLTA, CREG1, ZNF266, ETFDH, RAB5A, CWC25, ABCC3, HNRNPH1, LYPD3, UBE2D3, KRT17, COL3A1, DPM1, RRBP1, SH3GL1, KLF5, CYB5R3, POLR3GL, TSTD1, MT-ND4, PSMD2, EBP, PRELID3B, EMC2, CHP2, ACSF2, NDUFB3, MT-ATP8, SHMT1, NUCLEOLIN, CAPZA1, EHF, CHCHD7, RPL14, RPL5, NDUFB1, DAD1, CLCA2, IDI1, TECR, RPL7, TTLL12, GADD45A, RNASEK, CST3, TSKU, MT-CO3, WBP2, ADAM15, GSK3A, RBBP7, HMGB1, PLD3, AHCY, DAZAP2, EIF3D, SQSTM1, MRPL9, MT-ND3, EEF1D, SULT1A1, IL36RN, CANX, LAMTOR5, UTP14A, B2M, FXYD3, TRAP1, MGST2, RPL10A, DSP, CLSTN1, MRPL28, TPT1, JAK1, STAP2, AHSA1, SHC1, U2AF2, GNB2, PDHB, NET1, MYCBP, PDAP1, GABARAP, FKBP1A, SRRM2, LDHB, RUBCNL, KDELR1, MRPL24, COX7A2L, NDUFS6, UBB, PTBP1, IRF6, ABHD17C, UBE2I, IDH3G, RNPS1, EBNA1BP2, PI3, VDAC1, ACO1, PNP, LSM6, SELENOW, FBLN1, NDUFA10, CMIP, ATP5MG, KREMEN1, WLS, SRSF7, BCKDHA, RPL23, KRT75, BANF1, TUBB, ANXA4, OVOL1, RHBDL2, NSDHL, MMP2, RNF220, CD164, UQCRB, SSR3, RNPEPL1, ABHD12, BSG, RHOA, MICALL1, PSMD8, PKIA, RCAN1, CHTOP, GALE, MRPL52, FKBP8, TP63, PROM2, ARPC1A, CGN, AIMP1, MT-CO1, PTGES2, HINT1, MRPL17, DDX3X, HAX1, LAMTOR4, RARS1, HSPE1, PSMB6, RPS23, PPP2R1A, ZFP36, PABPC1, CAPNS1, PLVAP, YPEL3, PLPP2, ATPAF1, NASP, SLC25A39, NPC2, ZNF750, IGLL1, SNX5, SDHB, MALL, MYL12B, MTCH1, P4HB, POMP, PCCA, ISCA1, PTMS, TCF25, PLIN3, HNRNPF, SKP1, FAM162A, ATP5PD, SRSF1, IVL, H2AJ, MLF2, ABHD11, ATP5PO, LMNA, PPARD, UCHL3, PCBP2, NDUFB6, ENPP3, EPN1, EIF3I, CTSL, SDHC, SAMM50, HNRNPA3, MRPL55, PSMC4, GSTK1, CNFN, YWHAE, RPS12, SPRR3, ARLN, FAM32A, AP2M1, NDUFB11, CCT3, MRPL2, PLP2, PSMA5, AHCYL2, QSOX1, UBE2B, ATP5MC3, M6PR, ERO1A, ROMO1, RPL15, MT-ND5, PPP2CA, TARS2, TACSTD2, CYSTM1, BUD23, MYL6, JUNB, SNRPD3, PCBP1, SERPINB13, ILF2, TXNIP, PGM1, CHMP4B, HSPB1, RPL19, PSMA4, UBAP2L, SUMO1, CDK9, TUBA1C, NAA50, RPL23A, NQO1, FTL, RPL27, OCIAD2, TMEM259, RBP4, MTCH2, GIPC1, GPSM2, DAPL1, TPI1, SUCLG2, PSMD4, PSMB2, EIF3E, RAB10, SCPEP1, BLOC1S1, POLR2F, MGP, PSMD11, KCMF1, NPEPPS, NDUFS8, SLC16A1, MACROH2A1, LMAN2, LAMTOR2, CLTB, NAP1L1, YWHAZ, GSTM1, GLRX5, PSMB1, UBL5, TSPAN31, ENY2, NIPSNAP2, CHMP1A, TMEM59, RPLP1, GJA1, FBP1, MKNK2, TMBIM6, FH, CDC42SE1, RPS17, PPP1R7, PIP, CNBP, ATP5F1B, AP2S1, LGALS4, SH3BP1, THRAP3, KRT5, SPINK5, RPS27A, SLC6A8, HSPA1A, SERTAD3, NMRAL1, UQCRC1, RPL35, PKP1, EFCAB14, LUM, RNF10, CSDE1, HSPA5, ECHS1, MT-ATP6, PNRC2, RPS28, GSTM3, GSPT1, BPNT1, MTX1, ERBB2, TUBB2B, LIX1, MCEE, HMOX2, TPRG1L, OARD1, F11R, APH1A, VAT1, COX4I1, AHNAK, EIF5, ERH, CISD1, COPA, ATP6V0D1, SLIRP, RPL21, CCDC47, RPL9, ARRDC4, NEDD8, TBCA, CTTN, MOCS3, BHLHE40, LRPPRC, SNRNP70, RPS3A, KRT6B, SLC9A2, EIF3C, ACTR3, LMO4, CFL1, MIER1, RPL12, GSTM4, IARS2, SPCS1, LRP1, TXNDC5, RPL18A, ARPC4, RPS11, PSMA3, YWHAG, IFITM3, RPL27A, SF3B2, EPCAM, UFC1, ESRP2, SDHD, SET, SEC61G, GNG5, FUS, ATP6V0B, STRAP, ARF6, GSN, TSPO, MAOA, RPS19, SLC31A1, PRDX6, RGS5, COQ9, HNRNPC, ACADM, ATP1A1, RSL1D1, UQCRFS1, PKP3, NUTF2, CYP51A1, RPS4Y1, NAXE, ADH6, GNG12, CALR, EIF4H, MRPL11, ACP3, CUTA, GLRX, PFDN2, BUD31, CALML5, GAL3ST2, DSC2, RBX1, DNAJC7, IGFBP5, VMP1, VPS25, KRCC1, SEC62, BCAP31, FABP5, HIGD2A, PDZD11, ACAT1, NT5E, ENTPD5, RAB8A, RAB1B, SSRP1, PFDN6, STUB1, ERP44, DGCR6L, ATP5MC2, PDCD6IP, SERPINB10, TAX1BP3, COL17A1, HMGCL, RPS15A, RPS10, LGALS9, AQP3, PSMB4, HOXC6, CFDP1, PRSS53, TUFM, EIF4G1, FKBP2, DBNL, RPL37, RPL30, HNRNPAB, MBD2, EMC4, YIF1A, RPS20, AK2, TMEM256, HMGA1, PSME3, DUOX2, FOS, ZNF326, AKR7A2, EMC6, ECH1, TAX1BP1, CTSA, LRP10, CD9, PHB1, ADH5, IDH1, BRD7, TSFM, SYNGR2, SLC14A1, ETFA, UQCRH, DCN, MCRIP2, ATP5PF, VSIG10L, TNFRSF1A, AQP5, MRFAP1, PDHA1, RPS18, MYH9, H1-0, SRP14, SDR16C5, HSPA8, SAFB, ENSA, PSMA7, LY6G6C, MYO1C, MORF4L2, COX6B1, LGALS3, RCC2, IER3, GMDS, BICDL2, ANG, RPL39, SNRPG, LSM14A, PPIF, HSBP1, PLA2G4F, IMMT, CTSB, ACADS, EMC10, TIMM13, EWSR1, IVD, RAB7A, ASB2, BNIPL, DYNLRB1, SIRT6, DUSP14, RBP2, GHITM, SH3BGRL3, HSP90B1, WSB1, ITM2B, SMG5, KRT78, RPS6, LIMK2, SLC26A3, ACADSB, RPL10, COPS4, RPL13A, PPP4C, MGST1, CD151, EIF2S3, SNRPB, PLXNB2, SF3B4, IL36G, KRT12, TUBB4B, TUBA1A, MRPS33, NOP53, S100A10, EIF1, RPS29, RPL36, RPS13, RPL36A-HNRNPH2, PRDX2, RPS25, UGDH, PRDX1, LAMP1, PFDN1, ESD, CS, MPC2, MAN2B1, COPS9, TXNDC17, S100A2, CSNK1G2, RTN4, CSNK1A1, ERGIC3, GPX3, MDH1, TUBB3, SIRT2, HNRNPL, NIPAL2, TMEM79, PGK1, TXN, ATP5F1E, RPS7, RPL3, MSMO1, B4GALNT3, CD320, SDCBP2, GLMP, EAF1, NDFIP1, EIF1AX, PARK7, ORMDL2, MGST3, UBE2N, NDUFS2, ACSL3, PPIB, CCT2, ALDOA, PAWR, HNRNPA2B1, DNAJA2, NIBAN2, MPC1, CYB5A, YWHAB, EEF1B2, PTPRF, STIP1, TLE5, RPS24, NDUFB5, IGBP1, DCTN2, ANK3, LGMN, CRYAB, COQ2, NSMCE1, RPL38, HDAC1, ERMP1, PTGR1, SF3B1, RPL36A, PPDPF, TOM1, NFE2L2, DNAJA3, THAP4, ATP6AP2, PRELID1, GPS2, RPS15, YBX1, UQCR11, HNRNPD, FMO5, TAF10, ACOT11, UQCR10, CRYZ, SRSF11, CYCS, TMEM147, PDIA6, PSENEN, ARPC1B, MMUT, RHOC, LGALS1, TXNRD1, PAIP2, ALAS1, AP3D1, RABAC1, RPS5, CA12, SNRPD2, NDUFB10, MAPK13, HMSD, NECTIN2, IL36A, MRPL12, MEA1, SLC29A1, S100A4, SSR4, DLST, SPTAN1, RPS2, COX14, PYGL, BLVRB, ITGB4, HNRNPK, ANXA8
Column: 41598_2018_37397_MOESM10_ESM.xlsx-AR_D0_VS_D14__TRANS-Gene_Name
Caption: Dataset S4-(3)

Genes (60): S100A12, FTH1, MT-ND6, RPL5, RPL37, RPL31, TPT1, RPS17, MT-ND3, A2ML1, RPL23, RPL11, RPL39, SELENBP1, RPS8, RPL26, RPS27, MT-CO3, MT-ND2, RPL10, MT-ND5, RPS16, MT-CO1, KRT15, KRT5, RPS25, MT-CYB, EEF1A1, S100A2, RPS11, HMSD, RPS2, RPLP0, MT-ATP6, KRT17, CA1, MT-ND4, MT-ND1, KRT78, MT-ATP8, RPS12, RPS15A, MT-ND4L, HMGCS2, RPS24, S100A9, MT-CO2, RACK1, RPL3, IVL, RPLP1, PRDX6, RPS7, S100A8, RPS20, RPS18, RPL17, RPL23A, KRT6B, UBC
Column: 41598_2018_37397_MOESM8_ESM.xlsx-AUTOREGRESSIVE_D0_VS_D1-Gene_Name
Caption: identified using the AR model were validated independently by qRT-PCR (Fig. 5 and Dataset **S7**)  Dataset S4-(1)

Genes (60): HMSD, MT-ND6, RPS8, S100A4, TPT1, UBA52, RPLP1, MT-CO3, UBC, MT-ND4, KRT5, RPS15A, KRT15, RPS20, S100A2, MT-CO1, HMGCS2, EEF1A1, S100A8, RPL5, RPL11, MT-ND3, RPL23A, MT-ND2, MT-ND1, RPS17, S100A12, PRDX6, A2ML1, KRT16, SELENBP1, IVL, RPS15, MT-ATP6, MT-ND4L, RPS12, RPL17, RPLP0, S100A9, RPS14, KRT14, RPS2, CA1, KRT6B, RPL23, MT-ND5, MT-ATP8, RPS24, KRT17, RPL3, RPL39, RPS11, RPL13A, MT-CYB, RPL26, FTH1, MT-CO2, RPS27, KRT78, RPL18
Column: 41598_2018_37397_MOESM8_ESM.xlsx-AUTOREGRESSIVE_D0_VS_D3-Gene_Name
Caption: identified using the AR model were validated independently by qRT-PCR (Fig. 5 and Dataset **S7**)  Dataset S4-(1)

Genes (73): RPS5, RPS17, RPS8, MT-ND5, KRT14, RACK1, S100A8, HMGCS2, RPS11, RPS15, RPL6, MT-CO1, SELENBP1, RPL7A, FTH1, RPS19, RPL31, RPS7, RPLP0, RPL39, RPL27, KRT5, RPL18, S100A4, RPL28, KRT6B, RPL10A, RPL5, MT-CO2, MT-ND3, MT-CO3, EEF1A1, RPS18, MT-ND2, IVL, MT-ATP6, KRT15, RPL26, RPS12, RPL18A, RPS20, HSPB1, MT-CYB, RPL10, RPS14, MT-ND4L, RPS2, RPS15A, RPLP1, UBC, TPT1, S100A2, S100A12, RPS28, RPL11, RPS25, MT-ND1, RPL23A, MT-ATP8, RPL23, PRDX6, RPS27, RPL8, MT-ND4, RPS27A, RPL38, KRT17, RPL13A, CA1, S100A9, MT-ND6, RPS16, A2ML1
Column: 41598_2018_37397_MOESM8_ESM.xlsx-AUTOREGRESSIVE_D0_VS_D7_WB29-Gene_Name
Caption: identified using the AR model were validated independently by qRT-PCR (Fig. 5 and Dataset **S7**)  Dataset S4-(1)

Genes (64): RPS18, RPL7A, MT-ATP6, RPSA, S100A2, HMGCS2, S100A8, FTH1, RPL23A, UBC, RPS8, RPL11, MT-ND6, RPL23, MT-ATP8, KRT15, S100A9, RPS25, RPL7, MT-CO1, RPS16, RPL31, MT-ND5, RPS15A, MGST3, UBA52, PRDX6, RPS28, KRT6B, MT-ND4L, S100A12, MT-ND4, KRT14, RPL28, KRT17, RPS3A, RPS19, A2ML1, MT-CYB, RPL10, RPS17, MT-ND2, MT-ND1, RPS27, MT-CO2, RPL26, TPT1, RPS11, MT-ND3, RPLP0, KRT5, RPS2, CA1, RPL39, MT-CO3, RPL5, SELENBP1, RPLP1, RPL6, RPL4, RPL18, IVL, EEF1A1, RPL37
Column: 41598_2018_37397_MOESM8_ESM.xlsx-AUTOREGRESSIVE_D0_VS_D7_WOB29-Gene_Name
Caption: identified using the AR model were validated independently by qRT-PCR (Fig. 5 and Dataset **S7**)  Dataset S4-(1)

Paper: PMC6345883 (part 11 of 17)
